Source: Rummagene, which extracts columns of genes from supplementary tables. Genes are given as human symbols even where the study used another organism, and not in the table's order.

Genes (746): AAAS, AARS1, AARS2, ABAT, ABCD1, ABHD12, ACAD9, ACO2, ACSL4, ACTA1, ACTB, ACTG1, ACY1, ADAR, ADGRG1, ADGRV1, ADK, ADRA2B, ADSL, AFF2, AFG3L2, AGRN, AGTR2, AHI1, AIMP1, ALDH5A1, ALDH7A1, ALS2, AMPD1, ANG, ANO10, ANO3, ANO5, AP1S2, AP4B1, AP4E1, AP4M1, AP4S1, AP5Z1, APOB, APTX, AR, ARFGEF2, ARHGEF6, ARHGEF9, ARID1A, ARID1B, ARL13B, ARL14EP, ARNT2, ARSA, ARX, ASCC3, ASCL1, ASPM, ATCAY, ATL1, ATN1, ATP13A2, ATP1A2, ATP1A3, ATP2A1, ATP2B3, ATP5F1E, ATP6AP2, ATP7A, ATPAF2, ATR, ATRX, ATXN1, ATXN10, ATXN2, ATXN3, ATXN7, AUTS2, B3GALNT2, BAG3, BCS1L, BDNF, BIN1, BRAT1, BRWD3, BSCL2, BUB1B, C12orf57, C19orf12, C9orf72, CA8, CACNA1A, CACNA1G, CACNB4, CACNG2, CAMTA1, CAPN10, CAPN3, CASK, CASP2, CAV3, CC2D1A, CCDC78, CCDC88C, CCNA2, CCT5, CDC6, CDH15, CDK5RAP2, CDKL5, CDON, CEP135, CEP152, CEP41, CEP57, CEP63, CFL2, CHAT, CHKB, CHMP1A, CHMP2B, CHRNA1, CHRNA2, CHRNA4, CHRNB1, CHRNB2, CHRND, CHRNE, CHRNG, CLCN1, CLCN2, CLN3, CLN5, CLN6, CLN8, CNBP, CNKSR1, CNTN1, CNTNAP2, COA5, COG6, COL4A2, COL6A1, COL6A2, COL6A3, COLQ, COQ2, COQ5, COQ6, COQ8A, COX10, COX14, COX15, COX6B1, CP, CPA6, CPAP, CPLANE1, CRADD, CRBN, CRIPTO, CRPPA, CRYAB, CSF1R, CSNK1D, CSTB, CTNNB1, CTSD, CUL4B, CYP27A1, CYP2U1, CYP7B1, DAG1, DARS2, DCC, DCTN1, DCX, DDHD1, DDHD2, DES, DHTKD1, DIP2B, DIS3L2, DLG3, DMD, DMPK, DNA2, DNAJB2, DNAJB6, DNAJC5, DNM2, DNMT1, DOK7, DPAGT1, DPM2, DPYD, DRD2, DRD4, DRD5, DST, DYNC1H1, DYRK1A, DYSF, EARS2, EEF1B2, EFHC1, EGR2, EIF2B1, EIF2B2, EIF2B3, EIF2B4, EIF2B5, EIF4G1, ELP1, ELP2, EMD, EMX2, ENTPD1, EPB41L1, EPM2A, ERBB3, ERLIN2, EXOSC3, FA2H, FARS2, FASN, FASTKD2, FBXO7, FGD1, FGD4, FGF14, FHL1, FIG4, FKRP, FKTN, FLNA, FLNC, FLVCR2, FMR1, FOLR1, FOXG1, FOXP1, FOXP2, FOXRED1, FRY, FTL, FTSJ1, FUS, FUZ, FXN, GABRA1, GABRB3, GABRD, GABRG2, GAD1, GALC, GAMT, GAN, GATAD2B, GATM, GBA2, GDAP1, GDI1, GFAP, GFER, GFPT1, GIGYF2, GJB1, GJC2, GLI2, GLRA1, GLRB, GNAL, GNB4, GNE, GON4L, GOSR2, GPHN, GRIA3, GRIK2, GRIN1, GRIN2A, GRIN2B, GRM1, GRN, H3-4, H4C2, HCFC1, HDAC1, HDAC4, HEPACAM, HEXA, HINT1, HK1, HOXB1, HOXD10, HSD17B10, HSD17B4, HSPB1, HSPB3, HSPB8, HSPD1, HTRA2, HTT, HUWE1, HYCC1, HYLS1, IAPP, IER3IP1, IGBP1, IGHMBP2, IL1RAPL1, INF2, INPP4A, INPP5E, IQSEC2, ISCU, ITGA7, ITM2B, ITPR1, JPH3, KANK1, KARS1, KBTBD13, KCNA1, KCNC3, KCNJ10, KCNMA1, KCNQ2, KCNQ3, KCNT1, KCTD7, KDM5A, KDM5C, KDM6B, KIF1A, KIF1B, KIF5A, KIF7, KIRREL3, KNL1, L1CAM, LAMA1, LAMA2, LAMB1, LAMC3, LARGE1, LDB3, LGI1, LINS1, LITAF, LMNA, LMNB1, LRPPRC, LRRK2, LRSAM1, MAGT1, MAN1B1, MAOA, MAPK10, MAPT, MATR3, MBD5, MCPH1, MECP2, MED12, MED13L, MED17, MED23, MED25, MEF2C, MEGF10, MFF, MFSD8, MLC1, MMD2, MOG, MPC1, MPDZ, MPP3, MPZ, MR1, MRE11, MRI1, MRPL3, MSTN, MTFMT, MTM1, MTMR2, MTPAP, MTRFR, MUSK, MYBPC1, MYF6, MYH2, MYH3, MYH7, MYH8, MYOT, NAGA, NBN, NDE1, NDRG1, NDST1, NDUFA1, NDUFA10, NDUFA11, NDUFA12, NDUFA2, NDUFA7, NDUFA9, NDUFAB1, NDUFAF1, NDUFAF2, NDUFAF3, NDUFAF4, NDUFAF5, NDUFAF6, NDUFB3, NDUFS1, NDUFS2, NDUFS3, NDUFS4, NDUFS5, NDUFS6, NDUFS7, NDUFS8, NDUFV1, NDUFV2, NEB, NEFL, NFU1, NGF, NHEJ1, NHLRC1, NIN, NIPA1, NKX2-1, NLGN3, NLGN4X, NOL3, NOP56, NPC1, NPC2, NRXN1, NTRK1, NUBPL, NUP62, OCLN, OCRL, OPHN1, OPTN, ORC1, ORC6, PABPN1, PACS1, PAFAH1B1, PAK3, PANK2, PARK7, PARP1, PC, PCDH19, PDGFRB, PDHA1, PDHB, PDHX, PDSS2, PDX1, PDYN, PECR, PEX1, PEX12, PEX14, PEX16, PEX2, PEX26, PEX3, PEX5, PEX6, PFN1, PHC1, PHF8, PHGDH, PHOX2B, PHYH, PIGN, PIK3R2, PIK3R5, PINK1, PIP5K1C, PLA2G6, PLCB1, PLEC, PLEKHG5, PLP1, PMM2, PMP22, PNKD, PNKP, PNPLA2, PNPLA6, PNPO, POLG, POLR3A, POLR3B, POMGNT1, POMGNT2, POMT1, POMT2, PPP2R2B, PPT1, PQBP1, PRICKLE1, PRICKLE2, PRKCG, PRKN, PRKRA, PRMT9, PRNP, PRPS1, PRRT2, PRSS12, PRX, PSAP, PSEN1, PSEN2, PTCH1, PTEN, RAB18, RAB39B, RAB7A, RABL6, RAD50, RAI1, RALGDS, RAPSN, RARS2, RBBP8, REEP1, RELN, RETREG1, RGS7, RMND1, RNASEH2A, RNASEH2B, RNASEH2C, RNASET2, RNF170, ROGDI, RPGRIP1L, RPS6KA3, RTN2, RTTN, RXYLT1, RYR1, SACS, SAMHD1, SBF2, SC5D, SCAPER, SCARB2, SCN1A, SCN1B, SCN2A, SCN4A, SCN8A, SCN9A, SCO1, SCO2, SDHA, SDHAF1, SELENON, SEPSECS, SERPINI1, SETX, SGCA, SGCB, SGCD, SGCE, SGCG, SH3TC2, SHANK2, SHANK3, SHH, SHROOM4, SIGMAR1, SIL1, SIX3, SLC12A6, SLC1A3, SLC20A2, SLC25A19, SLC25A22, SLC2A1, SLC30A10, SLC31A1, SLC33A1, SLC35A2, SLC52A2, SLC52A3, SLC5A7, SLC6A3, SLC6A5, SLC6A8, SLC9A6, SLITRK1, SMARCA2, SMARCA4, SMARCB1, SMCHD1, SMN1, SMS, SNAP29, SNCA, SNCB, SNIP1, SOBP, SOD1, SPART, SPAST, SPG11, SPG21, SPG7, SPR, SPTAN1, SPTBN2, SPTLC1, SPTLC2, SRPX2, ST3GAL3, ST3GAL5, STAMBP, STIL, STIM1, STRADA, STXBP1, SUCLG1, SUOX, SURF1, SYN1, SYNE1, SYNE2, SYNGAP1, SYP, SYT14, TACO1, TAF1, TAF2, TARDBP, TBC1D24, TBP, TCAP, TCTN1, TDP1, TECPR2, TECR, TFG, TGIF1, TGM6, TH, THAP1, TIA1, TK2, TMEM135, TMEM138, TMEM216, TMEM237, TMEM67, TMEM70, TNNI2, TNNT1, TNNT3, TOR1A, TPK1, TPM2, TPM3, TPP1, TRAPPC9, TREM2, TREX1, TRIM32, TRMT1, TRPA1, TRPV4, TSC1, TSC2, TSEN2, TSEN34, TSEN54, TSFM, TSPAN7, TTBK2, TTC19, TTI2, TTN, TTPA, TUBA1A, TUBA8, TUBB2B, TUBB3, TUBB4A, TUBGCP6, TUFM, TUSC3, TYMP, TYROBP, UBA1, UBE2A, UBE3A, UBQLN2, UBR7, UPF3B, UQCRB, UQCRC2, UQCRQ, UROC1, VANGL1, VAPB, VCP, VLDLR, VMA21, VPS13A, VPS33B, VPS35, VPS37A, VRK1, WASHC5, WDR45, WDR45B, WDR62, WDR81, WNK1, YARS1, ZBTB40, ZCCHC8, ZDHHC15, ZDHHC9, ZEB2, ZFYVE26, ZFYVE27, ZIC2, ZNF335, ZNF41, ZNF526, ZNF592, ZNF674, ZNF711, ZNF81
Column: 12881_2020_953_MOESM2_ESM.xlsx-Sheet1-Unnamed_2
Caption: The Ion AmpliSeq™ Neurological Research panel and the Ion AmpliSeq™ Library Kit **2**  Additional file 2: Table S2. Neurological Research panel information provided by Ion AmpliSeq™ (www.ampliseq.com)

Genes (16): ATP13A2, DCTN1, EIF4G1, FBXO7, GIGYF2, GRN, HTRA2, LRRK2, MAPT, PARK7, PINK1, PLA2G6, PRKN, SNCA, SPG11, VPS35
Column: 12881_2020_953_MOESM8_ESM.xlsx-Variants_identified_in_PD_genes-Gene; 12881_2020_953_MOESM8_ESM.xlsx-Sheet1-Gene_1
Caption: and DCTN1 for all sequence variants, and these results are shown in Additional file **8**  Additional file 8: Table S5. Sequence variants found in the known PD genes

Genes (42): AARS1, ADSL, ALDH7A1, AR, ARSA, ATP13A2, ATP2A1, BSCL2, CAPN3, CHAT, CHRNB2, CLN6, COL6A2, COL6A3, CP, DNM2, DST, FLNA, GALC, GNE, MYH2, MYH8, NDUFA9, NDUFAF5, NDUFS2, PC, POLG, PRICKLE2, PSEN1, PSEN2, RNASEH2A, RYR1, SAMHD1, SCN4A, SGCB, SLC12A6, SYNE1, TGM6, TMEM216, TMEM67, TSC2, TTN
Column: 12881_2020_Article_953.nxml--Gene_Symbol
Caption: was to minimize the number of false positives by applying stringent filtering criteria. Altogether, 5**2**  List of 54 rare variants predicted to be deleterious using MetaLR and MetaSVMAARSADSLALDH7A1ARARSAATP13A2ATP2A1BSCL2CAPN3CHATCHRNB2CLN6COL6A2COL6A3CPDNM2DSTFLNAGALCGNEMYH2MYH8NDUFA9NDUFAF5NDUFS2PCPOLGPRICKLE2PSEN1PSEN2RNASEH2ARYR1SAMHD1SCN4ASGCBSLC12A6SYNE1TGM6TMEM216TMEM67TSC2TTN

Paper: PMC7001245
